Paper: PMC7227211
Gene lists read by software from the paper's tables and supplementary files (Rummagene). Names were converted to human gene symbols, whatever the organism studied; row order is not kept.

Column: 12915_2020_783_MOESM1_ESM.xlsx-Table_S8-Chromatin_Feature
Caption: frequency, distance to gene, and number of SNP proxies in strong linkage disequilibrium (Fig. **1**)  Additional file 1:Table S1. The 860 chromatin feature tracks included in our LASSO analysis. These data were obtained from ENCODE [68], ChromHMM [81], and analyses of primary human MK cells [26]. Table S2. Chromatin features and coefficients comprising our penalized regression-based platelet scoring model. Coefficients for background parameters are included at the bottom of this list, but were not included in subsequent genome-wide SNP scoring. Table S3. Gene Ontology pathways that were significantly enriched in the top 1% of SNPs, as defined by platelet model scores. Presented pathways had false discovery rate (FDR) < 5%. Table S4. Gene Ontology pathways that were significantly enriched in the top 1% of SNPs, as defined by GWAVA scores. Presented pathways had false discovery rate (FDR) < 5%. Table S5. Gene Ontology pathways that were significantly enriched in the top 1% of SNPs, as defined by CADD scores. Presented pathways had false discovery rate (FDR) < 5%. Table S6. CRISPR/Cas9-edited Tropomyosin 1 knockout (KO) iPSC lines did not incur any additional CNVs compared to the parent line. Analyses of wild type CHOP14 and CHOP10 ‘parent’ lines, and derivative TPM1KO ‘child’ lines, are shown. Karyotype and copy number variation (CNV) analyses for all child lines were consistent with parental iPSC lines. Table S7. Dysregulated molecular pathways in TPM1KO MKs. FACS-sorted MKs were analyzed by microarray, and gene set enrichment was performed. Upregulated Gene Ontology [30] pathways with FDR<25% are shown. There were no significantly downregulated pathways. GO, Gene Ontology. NES, nominal enrichment score. FDR, false discovery rate. Table S8. Chromatin features and coefficients comprising our penalized regression-based red cell scoring model. Coefficients for background parameters are included at the bottom of this list, but were not included in subsequent genome-wide SNP scoring. Table S9. Gene Ontology pathways that were significantly enriched in the top 1% of SNPs, as defined by red cell model scores. Presented pathways had false discovery rate (FDR) < 5%. Table S10. Penalized regression-based fine-mapping identifies eQTLs in established platelet and/or red cell trait GWAS loci that overlie GATA binding sites. Listed SNPs are within platelet or red cell trait GWAS LD blocks (EUR r2>0.7), scored in the top 5% by both our platelet trait and red cell models, overlap canonical or near-canonical GATA binding sites, and are eQTLs for at least 1 gene [41] (GTEx V7). Associated GWAVA [17] scores are present, if available. SNP rsIDs and locations refer to hg19 genome. Table S11. Semi-quantitative RT-PCR primers used in this study
Genes (33): YY1, NFE2, GATA1, PAX5, SIN3A, USF2, HDAC1, TBP, HDAC2, MAFK, RFX1, TCF12, THAP1, EGR1, MAX, GTF2B, FOSL2, SETDB1, CCNT2, ELK4, SP2, KDM5B, SRF, TBL1XR1, ETS1, GATA2, TAL1, CTCF, EZH2, ELF1, CEBPB, REST, ZBTB33

Column: 12915_2020_783_MOESM1_ESM.xlsx-Table_S10-Nearest_Gene
Genes (14): CUL4A, CORO1C, GCC2, POLR2L, PDS5B, TPM1, JMJD1C, ACTN4, ENDOD1, ATXN2, FXYD5, CAPZA1, DSTYK, RDH13

Column: 12915_2020_783_MOESM1_ESM.xlsx-Table_S11-Gene
Genes (6): POU5F1, SOX2, MIXL1, TBP, NANOG, EOMES

Column: 12915_2020_Article_783.nxml--Nearest_gene
Caption: This stratification approach identified **1**  Penalized regression-based fine-mapping identifies eQTLs in established platelet trait GWAS loci that overlie GATA binding sites. Listed SNPs are within platelet trait GWAS LD blocks (EUR r2 > 0.7), scored in the top 5% by our platelet trait model and by GWAVA [17], overlap canonical or near-canonical GATA binding sites, and are eQTLs for at least 1 gene [41] (GTEx V7). Associated gChromVAR posterior probabilities of being causal for platelet count trait association (PP PLT) are shown [1]. Genes in boldface have known hematopoietic function. SNP rsIDs and locations refer to hg19 genomeDSTYKANXA4RALBTLK1PDCD10LHFPL2P4HA2HSF2CC71LTMEM68IFITM2TPM1EST1ARDH13
Genes (13): PDCD10, IFITM2, TPM1, RALB, HSF2, P4HA2, RDH13, ANXA4, DSTYK, LHFPL2, TLK1, SMG6, TMEM68
